Paper: PMC9021198
Source: Rummagene, which extracts columns of genes from supplementary tables. Genes are given as human symbols even where the study used another organism, and not in the table's order.

Column: 41698_2022_Article_269.nxml--Gene
Caption: The most frequently reported prognostic factors are summarised in Tables 2 and **3**  Genes with prognostic SNPs associated with survival in patients with cancerBRCA2TP53BRAFKRASBRCA1BIRC5ERCC2CDH1NRASPTENASXL1ECDIL4RWDR82
Genes (14): ASXL1, BIRC5, BRAF, BRCA1, BRCA2, CDH1, ECD, ERCC2, IL4R, KRAS, NRAS, PTEN, TP53, WDR82
